Gene lists read by software from the paper's tables and supplementary files (Rummagene). Names were converted to human gene symbols, whatever the organism studied; row order is not kept.

Genes (113): ANXA13, CBY2, ZFAND1, IRF2BP2, R3HDML, PAG1, LTO1, HOXA13, GPALPP1, RBM12B, DDHD2, DCUN1D2, RTN4, ORMDL3, HOXA11, WASF3, STMN3, ZBTB10, PNMT, ERBB2, MYC, POFUT3, PMS2, TPT1, ZNF217, FABP5, AGO2, AP3M2, EFNB2, PCID2, PPIF, SLC25A30, MET, LAMP1, FBL, TSC22D1, PARP4, RNF216, CUL4A, ATP9A, NEUROD2, TMEM67, SNX16, NSD3, PRSS1, RNF122, FNDC3A, COG3, SYNJ2BP, DOCK9, EBAG9, EIF2AK1, SLC2A14, KRAS, ZNF771, RAD52, TOX3, C1QTNF9, ADPRHL1, RBM26, ZNF704, WNK1, TPD52, DAD1, MAP3K2, TCAP, YWHAZ, SEPHS2, PDX1, PTK6, NUFIP1, PSMD3, ZMIZ1, SPATA13, MYO7B, NDFIP2, IWS1, RTEL1, STK24, RIMS4, SLC9D1, PLPP5, STARD3, USP42, SERINC3, LANCL2, GMEB2, HNF4A, EGFR, SALL4, HOXA10, SLC2A3, NINJ2, GRTP1, GTF2F2, CCND1, DIS3, ME3, TFDP1, CHMP4C, KAT6A, IMPA1, CHRAC1, SLC15A1, GRB7, PKIG, PELO, SYT15, ERC1, PROC, EXOC2, SDC1, CDX2
Column: pone.0042001.s006.xls-Table_S4-Affected_genes_in_selected_GISTIC_amplicons
Caption: **Table S4**  Affected genes in selected GISTIC amplicons. (XLS)  Click here for additional data file

Genes (11): MET, KRAS, SMAD4, VEGFA, TP53, CCND1, MYC, CDX2, APC, ERBB2, EGFR
Column: pone.0042001.s005.xls-Table_S3-Unnamed_7
Caption: established oncogenes are in black text. Details for all GISTIC peaks are provided in **Table S3**  GISTIC peaks identified in 269 MSS stage-II/III colon cancer samples. (XLS)  Click here for additional data file

Paper: PMC3409212
